Source: Rummagene, which extracts columns of genes from supplementary tables. Genes are given as human symbols even where the study used another organism, and not in the table's order.

Genes (5): IP6K3, PPIP5K1, IP6K2, PPIP5K2, IP6K1
Column: v1.xml-Table_6-Treatment_target

Paper: PMC13573144
